Gene lists read by software from the paper's tables and supplementary files (Rummagene). Names were converted to human gene symbols, whatever the organism studied; row order is not kept.

Genes (79): AMFR, ATF4, ATF6, ATF6B, ATXN3, BAX, CALR, CANX, CCT4, CCT7, CEBPB, CREB3, CREB3L3, CRELD2, DDIT3, DERL1, DNAJB2, DNAJB9, DNAJC10, DNAJC3, DNAJC4, EIF2AK3, ERN2, ERO1A, ERP44, FBXO6, GANAB, GANC, HERPUD1, HSPA1B, HSPA1L, HSPA2, HSPA4, HSPA4L, HSPA5, HSPH1, HTRA2, HTRA4, INSIG1, INSIG2, MANF, MAPK10, MAPK8, MAPK9, MBTPS1, MBTPS2, NPLOC4, NUCB1, OS9, PDIA3, PFDN2, PFDN5, PPIA, PPP1R15A, PRKCSH, RNF139, RNF5, RPN1, SCAP, SEC62, SEC63, SEL1L, SELENOS, SERP1, SIL1, SREBF1, SREBF2, SYVN1, TCP1, TMBIM6, TOR1A, UBE2G2, UBE2J2, UBXN4, UFD1, UGGT1, USP14, VCP, XBP1
Column: Table_1.DOCX-0-Symbol
Caption: genes (84 UPR-related genes, five housekeeping genes, and seven quality control genes; Supplementary Table **1**)  Click here for additional data file

Genes (9): ATF2, ATF6, CREB3L1, CREB3L3, HSPA4L, HSPA5, JUN, MAPK10, XBP1
Column: fendo-09-00676.nxml--Target_protein
Caption: molecular weight. Hspa41, Hspa1l, c-Jun, and Mapk10 were run together with β-actin; so is Creb**3**  Antibodies for western blotting and IHCHSPA4LHAPA1LXBP1ATF6MAPK10CREB3L1CREB3L3ATF2c-JunGRP78eIF2αp-eIF2αβ-actin

Paper: PMC6262354
